Source: Rummagene, which extracts columns of genes from supplementary tables. Genes are given as human symbols even where the study used another organism, and not in the table's order.

Genes (7): GDF5, LYPLAL1, NFAT5, OCA2, SBNO1, TGFA, WWP2
Column: 42836_2023_Article_229.nxml-Table_2-Gene

Genes (5): GDF5, NFAT5, SBNO1, TGFA, WWP2
Column: 42836_2023_229_MOESM1_ESM.docx-0-Gene

Genes (6): GDF5, LYPLAL1, NFAT5, SBNO1, TGFA, WWP2
Column: 42836_2023_229_MOESM3_ESM.docx-0-Gene; 42836_2023_229_MOESM4_ESM.docx-0-Gene; 42836_2023_229_MOESM5_ESM.docx-0-Gene

Genes (17): CEP250, CPNE1, EDEM2, EIF6, EPB41L1, ERGIC3, GDF5, MAP1LC3A, MMP24, MMP24OS, MYH7B, NFS1, PROCR, SACK1C, SCAND1, TRPC4AP, UQCC1
Column: 42836_2023_229_MOESM8_ESM.xlsx-Лист1-Unnamed_2

Genes (7): CEP250, EIF6, ERGIC3, GSS, RBM39, TRPC4AP, UQCC1
Column: 42836_2023_229_MOESM9_ESM.xlsx-Лист1-Unnamed_2

Genes (16): CEP250, CPNE1, EDEM2, EIF6, EPB41L1, ERGIC3, GDF5, MAP1LC3A, MMP24OS, MYH7B, NFS1, PROCR, SACK1C, SCAND1, TRPC4AP, UQCC1
Column: 42836_2023_229_MOESM10_ESM.xlsx-Лист1-Unnamed_8

Genes (9): CEP250, CNBD2, CPNE1, EIF6, ERGIC3, PROCR, RBM39, TRPC4AP, UQCC1
Column: 42836_2023_229_MOESM11_ESM.xlsx-Лист1-Unnamed_9

Genes (32): BCAS1, BMP7, BRD2, CEP250, CPNE1, EDEM2, EIF6, EPB41L1, ERGIC3, GDF5, GSS, KIF3B, LAP3, LYPD3, MAP1LC3A, MDK, MMP24OS, MYH7B, NCOA6, NFS1, NHERF1, PROCR, RAE1, RBM39, SACK1C, SCAND1, SCARB1, ST3GAL1, SYCP2, TRPC4AP, UQCC1, WDR45B
Column: 42836_2023_229_MOESM12_ESM.xlsx-Лист1-Unnamed_1

Genes (25): BCAS1, BMP7, CEP250, CPNE1, EDEM2, EIF6, ERGIC3, FCGRT, GATA4, GDF5, GRN, KIF3B, LYPD3, MDK, NCOA6, NHERF1, PPIF, PROCR, RAB5C, RAE1, RBM39, ST3GAL1, SYCP2, TRPC4AP, UQCC1
Column: 42836_2023_229_MOESM13_ESM.xlsx-Лист1-Unnamed_1

Paper: PMC10905832
